Gene lists read by software from the paper's tables and supplementary files (Rummagene). Names were converted to human gene symbols, whatever the organism studied; row order is not kept.

Genes (1915): ABAT, ABCA12, ABCA5, ABCA7, ABCB10, ABCC8, ABCD2, ABHD14B, ABHD15, ABHD17C, ABHD2, ABI3BP, ABR, ABTB3, ACAD10, ACADS, ACBD7, ACER2, ACKR3, ACO1, ACOX2, ACP5, ACP6, ACSL4, ACSL6, ACSM3, ACSS2, ACTL6B, ACTL8, ACTN2, ACVRL1, ADA, ADAM12, ADAM23, ADAMTS1, ADAMTS19, ADAMTS2, ADAMTSL3, ADCY1, ADCY3, ADCY6, ADCYAP1, ADCYAP1R1, ADD2, ADGRA2, ADGRE5, ADGRL3, ADI1, ADM5, ADORA1, ADORA2A, ADPRHL1, ADRA2A, ADRB2, AEBP1, AFAP1L1, AFF3, AGAP1, AGAP2, AGPAT2, AGT, AGTR2, AHCYL2, AHNAK, AJUBA, AK4, AK6, AKAP12, AKR1C1, AKR1C2, AKR1C3, AKR1C4, AKR7A3, ALDH1A3, ALDH1L1, ALPK3, AMACR, AMER1, AMH, AMOT, AMOTL2, ANAPC2, ANGPT1, ANGPTL6, ANKH, ANKRD6, ANKRD65, ANTXR1, ANTXR2, ANXA11, ANXA2, ANXA2R, ANXA4, ANXA6, AOX1, AP1S2, AP3B2, APLN, APLP2, APOBEC3B, APOBEC3C, APOBEC3D, APOC1, AQP2, AQP5, ARG2, ARHGAP10, ARHGAP18, ARHGAP24, ARHGAP32, ARHGAP36, ARHGAP42, ARHGAP45, ARHGDIB, ARHGEF10L, ARHGEF16, ARHGEF28, ARHGEF37, ARHGEF6, ARID5B, ARL15, ARL4C, ARL4D, ARL6IP5, ARL9, ARNT2, ARPC1B, ARRDC2, ARRDC4, ARSD, ASAP3, ASCL1, ASPDH, ASPHD2, ASS1, ATAD3C, ATL3, ATOH8, ATOSB, ATP10D, ATP11A, ATP13A2, ATP1A1, ATP2B2, ATP2B3, ATP2B4, ATP6V1A, ATP6V1G2, ATP8A2, AXIN2, AXL, B3GALT2, B3GAT1, B3GAT2, B3GAT3, B3GNT4, B4GALNT1, B4GALNT3, B4GALNT4, BACE1, BAG3, BAIAP2, BBS12, BCHE, BCL2L11, BCL6B, BDH2, BDKRB2, BEGAIN, BEND4, BHLHE41, BIVM, BLCAP, BMERB1, BMP4, BMP7, BMP8B, BMPR2, BNC2, BOC, BOD1L1, BRICD5, BST2, BTBD1, BTBD17, BTG3, BTN3A3, C11orf71, C11orf87, C12orf57, C12orf60, C12orf75, C14orf132, C14orf39, C17orf58, C1QTNF5, C1R, C1orf21, C1orf226, C2CD2, C3orf18, C5, C6, C7, C9orf85, CA10, CA9, CABP7, CACHD1, CACNA1C, CACNA1G, CACNA2D3, CACNG2, CADM2, CALCRL, CALHM6, CALY, CAMK2N1, CAMK2N2, CAMKK1, CAPN13, CAPN5, CAPN6, CAPS, CARD10, CARD19, CARHSP1, CARMIL2, CARS2, CARTPT, CASK, CASKIN1, CAVIN4, CBARP, CBLB, CBLN1, CBLN2, CBR3, CBS, CCBE1, CCDC102A, CCDC122, CCDC136, CCDC149, CCDC15, CCDC181, CCDC184, CCDC24, CCDC3, CCDC88C, CCND1, CCSER1, CCSER2, CD101, CD200, CD276, CD40, CD55, CD58, CD74, CD79B, CD99, CDC42EP2, CDC50A, CDCA3, CDCA7L, CDH10, CDH11, CDH12, CDH20, CDH5, CDH7, CDHR3, CDK10, CDK11A, CDK15, CDK9, CDKN2A, CDKN2B, CEND1, CERK, CERS1, CERS3, CES3, CFAP298-TCP10L, CFAP300, CFAP46, CFAP77, CGN, CGNL1, CGREF1, CHAT, CHGB, CHRFAM7A, CHRM3, CHRNA7, CHST1, CHST15, CHST7, CHST8, CHTF18, CIART, CISD1, CKMT1B, CKS2, CLCN4, CLCNKA, CLDN7, CLDND1, CLIC1, CLMB, CLMP, CLSTN2, CLVS1, CMBL, CMC4, CMKLR1, CMKLR2, CMPK2, CMTM4, CMTM7, CMTM8, CNIH2, CNN1, CNN2, CNN3, CNNM1, CNTFR, CNTN1, CNTN2, CNTN4, CNTNAP2, CNTNAP5, COBLL1, COL22A1, COL27A1, COL5A1, COL6A3, COL6A6, COL7A1, COLEC12, COLGALT1, COLGALT2, COLQ, COPZ2, CORO1A, CORO2B, COX17, COX4I2, CPE, CPEB1, CPEB4, CPED1, CPLX1, CPNE7, CPNE8, CPOX, CPT1C, CPVL, CRABP1, CRABP2, CRACD, CRACR2A, CRB2, CREB3, CREG1, CRH, CRIP1, CRISPLD1, CROT, CRYAB, CRYGD, CRYL1, CSDC2, CSGALNACT2, CSPG4, CSRNP1, CSRP1, CSRP2, CTDSPL, CTXN1, CUEDC1, CUX2, CX3CL1, CXCL12, CXXC5, CYB561, CYB5A, CYB5R1, CYBB, CYP4V2, CYP7B1, CYSLTR2, CYTH1, DACT3, DAGLA, DAP, DCAF4, DCBLD2, DCHS1, DCLK1, DCN, DCP1B, DDC, DDN, DDO, DDR1, DDR2, DDX11, DDX23, DDX25, DDX47, DEFB1, DEMA1, DENND2A, DENND3, DEPDC7, DGCR6, DGKB, DGKH, DHRS12, DHRS2, DHRS7, DHX38, DIPK1B, DIPK2A, DISP2, DISP3, DIXDC1, DKK1, DLG2, DMD, DMTN, DNAJA1, DNAJA4, DNAJC5G, DNAJC6, DNALI1, DNASE2, DNMBP, DOCK11, DOCK4, DOK1, DOK4, DOP1B, DPF1, DPT, DPYSL4, DRGX, DSC3, DSE, DSEL, DTNA, DTX1, DTX3L, DUSP10, DUSP22, DUSP5, DUSP6, DYNC2H1, DYNC2I2, DYRK4, E2F4, EBF3, EBF4, ECEL1, ECI2, ECM1, ECSCR, EDA, EDIL3, EFCAB10, EFNA1, EFNA5, EFNB1, EFNB2, EFNB3, EGFL7, EGFLAM, EGFR, EHD2, EHD4, EIF4EBP3, ELAVL2, ELF1, ELL3, ELN, EME1, EMG1, EMILIN1, EMILIN3, EMP3, ENDOD1, ENHO, ENKD1, ENOX1, ENPP2, ENTPD3, EOGT, EPAS1, EPB41L1, EPB41L3, EPB41L4B, EPB42, EPDR1, EPHA10, EPHA2, EPHA6, EPHB1, EPHX1, EPS8, ERBB3, ERBB4, ERMP1, ERVV-1, ESAM, ESD, ESPNL, ESYT2, ESYT3, ETNK2, ETV4, EVA1B, EVA1C, EVI5L, EXOC6B, EXPH5, FAAH, FADS3, FAIM2, FAM124B, FAM163B, FAM169A, FAM171A1, FAM229B, FAM240C, FAM43B, FAM47E-STBD1, FAM50B, FAM78A, FAM89A, FAR2, FAT1, FBLIM1, FBLN2, FBN1, FBP2, FBXL14, FBXL19, FBXO32, FBXO4, FCHO2, FCN2, FECH, FES, FEV, FEZ1, FFAR2, FGD3, FGD4, FGD5, FGF1, FGF13, FGF14, FGF2, FGFR1OP2, FGFR2, FGL1, FHAD1, FHOD3, FILIP1L, FIP1L1, FKBP1B, FKBP9, FLI1, FLNC, FLRT2, FMN2, FMNL1, FMNL2, FMOD, FNDC4, FNDC5, FOSL2, FOXD1, FOXM1, FOXO1, FOXP4, FRAS1, FREM1, FRMD4B, FRMD5, FRMD6, FRRS1, FRY, FRZB, FSHR, FSTL1, FUCA1, FUOM, FURIN, FUT8, FUT9, FXYD5, FYCO1, GAB3, GABARAPL1, GABRA1, GABRB1, GABRG2, GADD45G, GAL, GAL3ST3, GALNT13, GALNT18, GALNT7, GALNTL6, GALR1, GAP43, GARIN1A, GARNL3, GAS6, GATA2, GATA3, GBGT1, GCA, GCGR, GCH1, GCSAM, GDF15, GDNF, GDPD5, GEM, GFER, GFOD1, GFRA3, GINS4, GJD2, GLB1L2, GLIPR2, GM2A, GMDS, GMPR, GNAI1, GNAQ, GNAT2, GNB3, GNG11, GNG12, GNG8, GNPTAB, GOLGA7B, GOLGA8A, GOLGA8B, GPC2, GPC3, GPC5, GPD1L, GPD2, GPR137B, GPR156, GPR158, GPR161, GPR171, GPR85, GPRC5B, GPRC5C, GRAP2, GREB1, GRIA2, GRIN1, GRIN2A, GRIP1, GRK5, GRM7, GSDMD, GSN, GSTK1, GSTM4, GTF3A, GUCA1A, GULP1, GXYLT2, H1-0, H1-6, H2AC21, H2AJ, H2BC18, H3-7, H4C16, H4C3, HACD2, HAGHL, HAND2, HAPLN1, HAPLN4, HBQ1, HCN1, HCN2, HCST, HEATR5A, HECW2, HEG1, HELZ2, HES6, HEY1, HGF, HGSNAT, HHEX, HIC1, HIP1R, HIVEP2, HIVEP3, HLA-DRB5, HLA-E, HLF, HLX, HMGB2, HMOX1, HOMER1, HOXA5, HOXA6, HOXC13, HOXC5, HOXD10, HOXD11, HOXD13, HPCAL4, HPS3, HR, HRK, HS3ST3A1, HS6ST3, HSD17B3, HSD17B8, HSPA1A, HSPA2, HSPB1, HSPB7, HSPB8, HTATIP2, HTR1E, HTR3A, HTRA1, HUNK, HYAL1, HYCC1, HYKK, HYLS1, ICAM4, ID1, ID3, IER5L, IFI16, IFI27L1, IFI27L2, IFI30, IFI35, IFT70A, IFT74, IGDCC4, IGFBP4, IGFBP7, IGFBPL1, IGLON5, IGSF1, IGSF9, IGSF9B, IL10RA, IL11RA, IL13RA2, IL17RA, IL17RC, IL17RD, IL2RB, IL6R, IL7, IMPA2, IMPDH1, INHBA, INKA1, INKA2, INPP4A, INSM1, IPMK, IQGAP1, IQSEC2, IQSEC3, IRAG1, IRF6, IRX6, ISG15, ISOC1, ISYNA1, ITFG2, ITGA11, ITGA3, ITGA6, ITGA9, ITGAV, ITGB3, ITGB8, ITPKB, ITPR1, ITPR2, ITPR3, ITPRIPL2, JADE2, JAG2, JAK2, JAKMIP3, JUP, KANK2, KANK4, KATNAL1, KATNAL2, KATNB1, KBTBD11, KCNAB1, KCNAB2, KCNC4, KCND1, KCND3, KCNF1, KCNG1, KCNG3, KCNJ14, KCNJ5, KCNK1, KCNK10, KCNK12, KCNK3, KCNMA1, KCNN4, KCNQ4, KCNQ5, KCNT1, KCNV2, KCTD12, KGD4, KHDRBS3, KHK, KIAA0040, KIAA0513, KIAA0825, KIF21A, KIF24, KIF27, KIFAP3, KIRREL1, KIZ, KLF11, KLHDC8A, KLHL24, KLHL35, KLHL4, KLHL5, KLK4, KLRG1, KRABD5, KRAS, KRT18, KRT19, KRT32, L3MBTL3, L3MBTL4, LACC1, LAG3, LAMA3, LAMA5, LAMC3, LAPTM4A, LARGE1, LAYN, LBH, LCN1, LCN6, LCN9, LCP1, LDAF1, LDB2, LDB3, LDHAL6A, LGALS3, LGR4, LGR5, LGR6, LHFPL5, LHX9, LIFR, LIMD2, LIMS2, LIN7A, LINGO1, LINGO2, LINGO4, LINS1, LIPA, LITAF, LIX1, LLGL2, LMBRD2, LMCD1, LMNA, LMNB2, LMNTD1, LMO1, LMO2, LMO3, LMO4, LNP1, LNPK, LOC730098, LONRF2, LOX, LOXL1, LOXL2, LOXL3, LPAR3, LPIN1, LPIN3, LPP, LRIG1, LRP12, LRP4, LRP6, LRRC4C, LRRC7, LRRC71, LRRFIP1, LRRIQ1, LRRTM1, LRRTM2, LTBP1, LTBR, LTK, LUM, LYAR, LYN, LYSMD2, LYST, LZTS3, MACF1, MACROH2A2, MAFF, MAFK, MAGEA2B, MAGED1, MAGED4, MAGED4B, MAGI1, MAGOHB, MAMDC4, MAN2A1, MAN2A2, MAN2B2, MAOA, MAP1B, MAP1LC3A, MAP2K6, MAP3K5, MAP3K6, MAP3K9, MAP4K1, MAP6, MAPK10, MAPKAP1, MAPKAPK2, MAPT, MARCHF11, MARCHF2, MARCHF4, MATN2, MB21D2, MBNL3, MBOAT4, MCAM, MCF2L2, MCHR1, MCTP1, MCUB, MDFI, MDGA1, MDH1B, MDK, MECOM, MED12L, MEF2A, MEGF11, MEGF6, MEIS2, MELTF, MERTK, MEST, METRN, METRNL, MFAP2, MFAP4, MFSD6, MGARP, MGAT3, MGAT4B, MGLL, MGST2, MICAL2, MICB, MID1, MIMS2, MINAR1, MINDY2, MIPOL1, MITF, MKRN3, MLKL, MLLT3, MLPH, MMD, MMP14, MMP15, MMP2, MMRN2, MNS1, MNX1, MOCS1, MORC4, MOXD1, MPDZ, MPHOSPH6, MPP1, MPPE1, MPV17L, MR1, MRAP2, MRC2, MRGPRE, MRPS30, MSI1, MSX1, MT1X, MT2A, MTHFS, MTIF3, MTM1, MTMR12, MTMR7, MTMR8, MUC4, MVD, MYB, MYCL, MYO18A, MYO18B, MYO3B, MYO6, MYOM2, MYORG, MYRF, MYRIP, MZF1, NAALAD2, NABP1, NADK2, NAP1L3, NAV1, NAV2, NCAM2, NCAPD2, NCEH1, NCOA7, NCR3LG1, NCS1, NDN, NDP, NDRG4, NECTIN2, NECTIN3, NEDD9, NEFH, NEIL3, NELL1, NEO1, NEURL1, NEURL1B, NFATC1, NFATC4, NFIA, NFIX, NGFR, NHERF2, NHSL2, NICOL1, NID1, NID2, NINL, NKAIN4, NKX2-5, NKX6-1, NLN, NLRC5, NMB, NMI, NMU, NNAT, NNT, NOP2, NOS1AP, NOTCH1, NOVA1, NPAS4, NPC2, NPFF, NPPA, NPR1, NPTX2, NPTXR, NPY2R, NQO2, NR2F1, NRARP, NRBP2, NRCAM, NRG1, NRGN, NRN1, NRP1, NRP2, NSG1, NT5C1A, NT5E, NTRK1, NUAK1, NUAK2, NUDT7, NUPR1, NXN, NXPH1, NXPH4, OAF, OBSCN, ODF2, ODF2L, OGFRL1, OLFM3, OLFML2B, OPCML, OPLAH, OPRL1, OPTN, OSBPL3, OSBPL6, OSTF1, OTOF, OTUD1, OTULINL, OXGR1, PABPC4L, PACRGL, PACS1, PAEP, PAG1, PAK1, PAK3, PALD1, PARP12, PARP14, PARP8, PARP9, PARVA, PARVB, PATJ, PBX1, PCDH1, PCDH10, PCDH18, PCDH9, PCDHA1, PCDHAC2, PCDHB10, PCDHB11, PCDHB12, PCDHB13, PCDHB14, PCDHB15, PCDHB8, PCDHGA1, PCDHGA2, PCDHGA3, PCDHGC3, PCDHGC4, PCGF5, PCOLCE, PCSK6, PCYOX1, PCYT1B, PDE10A, PDE11A, PDE4A, PDE4C, PDE4D, PDE6B, PDE7B, PDGFA, PDGFD, PDGFRA, PDGFRB, PDLIM1, PDLIM4, PDP1, PDZD2, PDZD4, PDZK1IP1, PDZRN3, PEG10, PEG3, PELI2, PER3, PEX11B, PEX5L, PEX6, PGAM2, PGAP3, PGGHG, PGLS, PHC1, PHF7, PHLDA1, PHLDA3, PHYH, PI15, PIANP, PIK3AP1, PIK3CB, PIK3IP1, PIK3R2, PIP4K2A, PIPOX, PIRT, PITPNM1, PITPNM2, PKD1L1, PKHD1, PKP2, PLA2G4C, PLA2G4D, PLAC1, PLAU, PLBD1, PLCD4, PLCL1, PLCL2, PLCXD2, PLCXD3, PLEKHG4, PLEKHH1, PLIN3, PLK2, PLK3, PLP2, PLPP3, PLPP4, PLPPR2, PLPPR3, PLPPR4, PLPPR5, PLS3, PLSCR1, PLXDC2, PMP22, PNCK, PNMA2, PNMT, PODXL, POF1B, POGLUT3, POP1, POPDC3, POU3F3, POU4F1, PPARD, PPFIBP1, PPFIBP2, PPL, PPM1E, PPP2R2B, PPP2R2C, PRAME, PRDM8, PRICKLE1, PRICKLE2, PRKAG2, PRKCA, PRKCH, PRLHR, PRNP, PROCR, PRODH, PROKR1, PROX1, PRPF3, PRPH, PRR16, PRR4, PRR5, PRRT4, PRSS12, PRSS8, PRTG, PRUNE2, PRXL2C, PSMB8, PTCHD1, PTGER2, PTGER3, PTGS1, PTK2, PTMS, PTN, PTPN18, PTPN21, PTPRE, PTPRJ, PTPRK, PTPRM, PTPRO, PTPRR, PTPRU, PTRHD1, PUM3, PURG, PXDN, PYDC2, PYGM, PYGO1, PYY, QPCT, RAB27B, RAB31, RAB33A, RAB37, RAB39B, RAB3C, RAB3D, RAB40A, RAB6B, RAD17, RAD51AP1, RAD52, RAI14, RALGDS, RAMP2, RAP2A, RAPGEF2, RAPGEF3, RAPGEF4, RAPGEF5, RASAL2, RASD2, RASL11A, RASSF3, RASSF4, RAVER2, RBM38, RBP1, RBPMS, RD3, RDH16, REC8, REEP1, REEP2, REEP4, REEP5, REEP6, RELB, RELN, RELT, RERG, REST, RETREG1, RFTN1, RGMB, RGS10, RGS16, RGS20, RGS9, RHBDL3, RHOF, RIBC2, RIC1, RIDA, RILPL2, RIMS1, RIMS4, RINL, RIPOR2, RIPOR3, RNASEL, RNASET2, RNF103, RNF112, RNF122, RNF144A, RNF150, RNF175, RNF217, RNFT1, ROBO3, ROR1, RPGRIP1L, RPH3AL, RPL22L1, RPP25L, RPP40, RPS6KA6, RSAD2, RTL1, RYR2, RYR3, S100A10, S100A11, S100A16, S100A3, S100A6, S1PR1, S1PR2, S1PR3, SACK1A, SACK1D, SAMD11, SAMD14, SAMD15, SAMSN1, SAPCD2, SATB1, SATB2, SBK1, SCARA3, SCARF2, SCG5, SCGN, SCML4, SCN1A, SCN2A, SCN3A, SCN3B, SCN4B, SCN9A, SCUBE1, SDC2, SDC3, SDK1, SDK2, SEC16A, SEC24D, SECISBP2, SELENBP1, SEMA3D, SEMA3E, SEMA4F, SEMA5B, SEMA6C, SEMA7A, SEPTIN10, SERINC5, SERP2, SERPINE2, SERPINF1, SERTAD2, SESN3, SESTD1, SEZ6L, SFMBT1, SFRP1, SFRP5, SGTB, SH2D3C, SH3BGR, SH3BGRL2, SH3BGRL3, SH3GLB1, SH3PXD2B, SH3RF3, SHB, SHD, SHISA3, SHISA5, SHLD1, SHOX2, SHROOM2, SHROOM3, SHROOM4, SIAE, SIDT2, SINHCAF, SIPA1, SIPA1L2, SIX4, SLC16A14, SLC16A9, SLC17A5, SLC18A1, SLC18A3, SLC1A3, SLC1A4, SLC22A4, SLC25A1, SLC25A12, SLC25A24, SLC25A29, SLC25A42, SLC25A43, SLC27A3, SLC27A6, SLC29A4, SLC2A13, SLC30A3, SLC32A1, SLC35C1, SLC35D2, SLC39A8, SLC40A1, SLC43A1, SLC44A1, SLC45A3, SLC4A2, SLC6A15, SLC6A17, SLC6A2, SLC6A3, SLC7A11, SLC7A14, SLC7A4, SLC8A1, SLC9A5, SLCO2A1, SLCO4A1, SLF1, SLIT1, SLIT2, SLITRK1, SLITRK5, SLITRK6, SMAD9, SMC5, SMIM18, SMO, SMPD1, SMPD3, SMTN, SMTNL2, SMYD3, SNAI1, SNCA, SNCG, SNN, SNRNP25, SNX21, SOCS3, SOHLH1, SORBS1, SORBS3, SORCS1, SORL1, SOSTDC1, SOWAHC, SOX11, SOX5, SPAG4, SPARC, SPARCL1, SPART, SPATA18, SPATA46, SPATS2L, SPECC1L, SPOCK1, SPOCK2, SPOCK3, SPRY1, SPRYD7, SPSB2, SPTBN5, SRC, SRD5A1, SRPK3, SRPX, SRSF12, SSPN, SSTR2, SSTR5, SSUH2, ST18, ST3GAL5, ST3GAL6, ST6GAL1, ST6GALNAC5, ST8SIA2, ST8SIA4, STAC, STARD4, STARD9, STAT6, STEAP3, STK38L, STMN2, STMN4, STOML1, STON1, STPG1, STRAP, STXBP1, SUGT1, SULT1A4, SUMF2, SURF2, SUSD6, SVIL, SVIP, SYDE1, SYN2, SYNDIG1, SYNE3, SYNGR1, SYNGR4, SYNM, SYT13, SYT16, SYT2, SYT4, SYT5, SYT7, TAGLN, TAGLN3, TAL1, TAL2, TANC1, TANC2, TAP1, TAPBPL, TAS2R13, TAS2R19, TAS2R20, TAS2R30, TAS2R31, TBC1D32, TBC1D4, TBX2, TBX20, TCEAL1, TCF7L1, TCF7L2, TCP11L1, TCP11L2, TEAD2, TEAD3, TEAD4, TEK, TENM2, TEP1, TESC, TEX15, TEX22, TEX9, TF, TFG, TGFB1, TGFB3, TGIF2, TGM2, TH, THBS4, THEM6, THNSL2, TIFA, TIGD4, TIMP1, TLE1, TLL2, TLR4, TM4SF1, TM4SF4, TMBIM1, TMC6, TMCO4, TMEFF1, TMEFF2, TMEM100, TMEM117, TMEM119, TMEM132E, TMEM150C, TMEM169, TMEM170A, TMEM176B, TMEM18, TMEM182, TMEM185B, TMEM205, TMEM219, TMEM220, TMEM229A, TMEM231, TMEM240, TMEM255A, TMEM273, TMEM35B, TMEM38A, TMEM38B, TMEM51, TMEM63C, TMEM65, TMEM9B, TMIGD2, TMOD2, TMSB15A, TNC, TNF, TNFAIP3, TNFRSF1A, TNFRSF1B, TNFRSF4, TNFRSF9, TNFSF12, TNFSF13, TNFSF4, TNIK, TNRC18, TNS3, TOPORS, TOR2A, TOX, TOX3, TP53AIP1, TP53I13, TP53TG3B, TPBGL, TPI1, TPM2, TPP1, TPPP3, TPST1, TPST2, TRAM2, TRIB2, TRIB3, TRIM16, TRIM21, TRIM28, TRIM29, TRIM36, TRIM47, TRIM5, TRIM54, TRIM59, TRIM61, TRIM67, TRMT2B, TRPA1, TRPM2, TRPM3, TRPM6, TRPM8, TSHZ3, TSPAN11, TSPAN15, TSPAN33, TSPAN4, TSPAN5, TSPAN7, TSPAN9, TSPO, TSPOAP1, TTBK1, TTC39A, TTC39C, TUBA1C, TUBA4A, TUBB3, TULP3, TUSC1, TVP23A, TWIST1, TYRO3, UBE2C, UBE2E2, UBE2QL1, UCK1, ULBP2, ULK2, UNC13D, UNC5B, UPP1, USP18, USP25, VAMP2, VAMP5, VANGL1, VANGL2, VASH2, VCAN, VEGFD, VGF, VILL, VIM, VLDLR, VPS36, VPS37D, VSIG2, VSTM2A, VSTM2L, VSTM4, VSTM5, VSX1, VTCN1, VWDE, WASF3, WLS, WNK2, WNT11, WNT5B, WWC1, WWC2, WWOX, XK, XYLT1, YOD1, ZBED3, ZBTB7C, ZBTB8A, ZC3H18, ZCCHC2, ZCCHC24, ZDBF2, ZDHHC2, ZDHHC22, ZFP2, ZFP28, ZFPM1, ZIC1, ZIK1, ZMAT3, ZMAT4, ZNF135, ZNF177, ZNF208, ZNF239, ZNF256, ZNF257, ZNF266, ZNF28, ZNF30, ZNF329, ZNF334, ZNF350, ZNF384, ZNF385A, ZNF415, ZNF418, ZNF426, ZNF429, ZNF442, ZNF454, ZNF470, ZNF492, ZNF493, ZNF503, ZNF518B, ZNF528, ZNF536, ZNF540, ZNF549, ZNF554, ZNF556, ZNF558, ZNF560, ZNF563, ZNF568, ZNF578, ZNF582, ZNF599, ZNF600, ZNF608, ZNF610, ZNF611, ZNF614, ZNF626, ZNF665, ZNF671, ZNF676, ZNF699, ZNF703, ZNF716, ZNF726, ZNF728, ZNF729, ZNF732, ZNF763, ZNF772, ZNF773, ZNF783, ZNF79, ZNF793, ZNF799, ZNF804A, ZNF808, ZNF813, ZNF83, ZNF846, ZNF880, ZNF891, ZNF99, ZNG1F, ZSCAN18, ZSCAN31, ZSWIM6, ZYX
Column: 42003_2021_2958_MOESM3_ESM.xlsx-DE_in_Tumors-Ensembl_ID
Caption: Transcriptomic analyses of SK-N-Be2c-Control and –sgTWIST**1**  Supplementary Data 1

Genes (1931): ABAT, ABCA12, ABCA5, ABCA7, ABCB10, ABCC8, ABCD2, ABHD14B, ABHD15, ABHD17C, ABHD2, ABI3BP, ABR, ABTB3, ACAD10, ACADS, ACBD7, ACER2, ACKR3, ACO1, ACOX2, ACP5, ACP6, ACSL4, ACSL6, ACSM3, ACSS2, ACTL6B, ACTL8, ACTN2, ACVRL1, ADA, ADAM12, ADAM23, ADAMTS1, ADAMTS19, ADAMTS2, ADAMTSL3, ADCY1, ADCY3, ADCY6, ADCYAP1, ADCYAP1R1, ADD2, ADGRA2, ADGRL3, ADI1, ADM5, ADORA1, ADORA2A, ADPRHL1, ADRA2A, ADRB2, AEBP1, AFAP1L1, AFF3, AGAP1, AGAP2, AGPAT2, AGT, AGTR2, AHCYL2, AHNAK, AJUBA, AK4, AKAP12, AKR1C1, AKR1C2, AKR1C3, AKR1C4, AKR7A3, ALDH1A3, ALDH1L1, ALPK3, AMACR, AMER1, AMH, AMOT, AMOTL2, ANAPC2, ANGPT1, ANGPTL6, ANKH, ANKRD6, ANKRD65, ANTXR1, ANTXR2, ANXA11, ANXA2, ANXA2R, ANXA4, ANXA6, AOX1, AP1S2, AP3B2, APLN, APLP2, APOBEC3B, APOBEC3C, APOBEC3D, APOC1, AQP2, AQP5, ARG2, ARHGAP10, ARHGAP18, ARHGAP24, ARHGAP32, ARHGAP36, ARHGAP42, ARHGAP45, ARHGDIB, ARHGEF10L, ARHGEF16, ARHGEF28, ARHGEF37, ARHGEF6, ARID5B, ARL15, ARL4C, ARL4D, ARL6IP5, ARL9, ARNT2, ARPC1B, ARRDC2, ARRDC4, ARSD, ASAP3, ASCL1, ASPDH, ASPHD2, ASS1, ATAD3C, ATL3, ATOH8, ATOSB, ATP10D, ATP11A, ATP13A2, ATP1A1, ATP2B2, ATP2B3, ATP2B4, ATP6V1A, ATP6V1G2, ATP8A2, AXIN2, AXL, B3GALT2, B3GAT1, B3GAT2, B3GAT3, B3GNT4, B4GALNT1, B4GALNT3, B4GALNT4, BACE1, BAG3, BAIAP2, BBS12, BCHE, BCL2L11, BCL6B, BDH2, BDKRB2, BEGAIN, BEND4, BHLHE41, BIVM, BLCAP, BMERB1, BMP4, BMP7, BMP8B, BMPR2, BNC2, BOC, BOD1L1, BRICD5, BST2, BTBD1, BTBD17, BTG3, BTN3A3, C11orf71, C11orf87, C12orf57, C12orf60, C12orf75, C14orf132, C14orf39, C17orf58, C1QTNF5, C1R, C1orf21, C1orf226, C2CD2, C3orf18, C5, C6, C7, C9orf85, CA10, CA9, CABP7, CACHD1, CACNA1C, CACNA1G, CACNA2D3, CACNG2, CADM2, CALCRL, CALHM6, CALY, CAMK2N1, CAMK2N2, CAMKK1, CAPN13, CAPN5, CAPN6, CAPS, CARD10, CARD19, CARHSP1, CARMIL2, CARS2, CARTPT, CASK, CASKIN1, CAVIN4, CBARP, CBLB, CBLN1, CBLN2, CBR3, CBS, CCBE1, CCDC102A, CCDC122, CCDC136, CCDC149, CCDC15, CCDC181, CCDC184, CCDC24, CCDC3, CCDC88C, CCND1, CCSER1, CCSER2, CD101, CD200, CD276, CD40, CD55, CD58, CD74, CD79B, CD99, CDC42EP2, CDC50A, CDCA3, CDCA7L, CDH10, CDH11, CDH12, CDH20, CDH5, CDH7, CDHR3, CDK10, CDK11A, CDK15, CDK9, CDKN2A, CDKN2B, CEND1, CERK, CERS1, CERS3, CES3, CFAP300, CFAP46, CFAP77, CGN, CGNL1, CGREF1, CHAT, CHGB, CHRFAM7A, CHRM3, CHRNA7, CHST1, CHST15, CHST7, CHST8, CHTF18, CIART, CISD1, CKMT1B, CKS2, CLCN4, CLCNKA, CLDN7, CLDND1, CLIC1, CLMB, CLMP, CLSTN2, CLVS1, CMBL, CMC4, CMKLR1, CMKLR2, CMPK2, CMTM4, CMTM7, CMTM8, CNIH2, CNN1, CNN2, CNN3, CNNM1, CNTFR, CNTN1, CNTN2, CNTN4, CNTNAP2, CNTNAP5, COBLL1, COL22A1, COL27A1, COL5A1, COL6A3, COL6A6, COL7A1, COLEC12, COLGALT1, COLGALT2, COLQ, COPZ2, CORO1A, CORO2B, COX17, COX4I2, CPE, CPEB1, CPEB4, CPED1, CPLX1, CPNE7, CPNE8, CPOX, CPT1C, CPVL, CRABP1, CRABP2, CRACD, CRACR2A, CRB2, CREB3, CREG1, CRH, CRIP1, CRISPLD1, CROT, CRYAB, CRYGD, CRYL1, CSDC2, CSGALNACT2, CSPG4, CSRNP1, CSRP1, CSRP2, CTDSPL, CTXN1, CUEDC1, CUX2, CX3CL1, CXCL12, CXXC5, CYB561, CYB5A, CYB5R1, CYBB, CYP4V2, CYP7B1, CYSLTR2, CYTH1, DACH1, DACT3, DAGLA, DAP, DCAF4, DCBLD2, DCHS1, DCLK1, DCN, DCP1B, DDC, DDN, DDO, DDR1, DDR2, DDX11, DDX23, DDX25, DDX47, DEFB1, DEMA1, DENND2A, DENND3, DEPDC7, DGCR6, DGKB, DGKH, DGKK, DHRS12, DHRS2, DHRS7, DHX38, DIPK1B, DIPK2A, DISP2, DISP3, DIXDC1, DKK1, DLG2, DMD, DMTN, DNAJA1, DNAJA4, DNAJC5G, DNAJC6, DNALI1, DNASE2, DNMBP, DOCK11, DOCK4, DOK1, DOK4, DOP1B, DPF1, DPT, DPYSL4, DRGX, DSC3, DSE, DSEL, DTNA, DTX1, DTX3L, DUSP10, DUSP22, DUSP5, DUSP6, DYNC2H1, DYNC2I2, DYRK4, E2F4, EBF3, EBF4, ECEL1, ECI2, ECM1, ECSCR, EDA, EDIL3, EFCAB10, EFNA1, EFNA5, EFNB1, EFNB2, EFNB3, EGFL7, EGFLAM, EGFR, EHD2, EHD4, EIF4EBP3, ELAVL2, ELF1, ELL3, ELN, EME1, EMG1, EMILIN1, EMILIN3, EMP3, ENDOD1, ENHO, ENKD1, ENOX1, ENPP2, ENTPD3, EOGT, EPAS1, EPB41L1, EPB41L3, EPB41L4B, EPB42, EPDR1, EPHA10, EPHA2, EPHA6, EPHB1, EPHX1, EPS8, ERBB3, ERBB4, ERMP1, ERVV-1, ESAM, ESD, ESPNL, ESYT2, ESYT3, ETNK2, ETV4, EVA1B, EVA1C, EVI5L, EXOC6B, EXPH5, FAAH, FADS3, FAIM2, FAM124B, FAM163B, FAM169A, FAM171A1, FAM229B, FAM43B, FAM47E, FAM50B, FAM78A, FAM89A, FAR2, FAT1, FBLIM1, FBLN2, FBN1, FBP2, FBXL14, FBXL19, FBXO32, FBXO4, FCHO2, FCN2, FECH, FES, FEV, FEZ1, FFAR2, FGD3, FGD4, FGD5, FGF1, FGF13, FGF14, FGF2, FGFR1OP2, FGFR2, FGL1, FHAD1, FHOD3, FILIP1L, FIP1L1, FKBP1B, FKBP9, FLI1, FLNC, FLRT2, FMN2, FMNL1, FMNL2, FMOD, FNDC4, FNDC5, FOSL2, FOXD1, FOXM1, FOXO1, FOXP4, FRAS1, FREM1, FRMD4B, FRMD5, FRMD6, FRRS1, FRY, FRZB, FSHR, FSTL1, FUCA1, FUOM, FURIN, FUT8, FUT9, FXYD5, FYCO1, GAB3, GABARAPL1, GABRA1, GABRB1, GABRG2, GABRQ, GADD45G, GAL, GAL3ST3, GALNT13, GALNT18, GALNT7, GALNTL6, GALR1, GAP43, GARIN1A, GARNL3, GAS6, GATA2, GATA3, GBGT1, GCA, GCGR, GCH1, GCSAM, GDF10, GDF15, GDNF, GDPD5, GEM, GFER, GFOD1, GFRA3, GINS4, GJD2, GLB1L2, GLIPR2, GM2A, GMDS, GMPR, GNAI1, GNAQ, GNAT2, GNB3, GNG11, GNG12, GNG8, GNPTAB, GOLGA7B, GOLGA8A, GOLGA8B, GPC2, GPC3, GPC5, GPD1L, GPD2, GPR137B, GPR156, GPR158, GPR161, GPR171, GPR85, GPRC5B, GPRC5C, GRAP2, GREB1, GRIA2, GRIN1, GRIN2A, GRIP1, GRK5, GRM7, GSDMD, GSE1, GSN, GSTK1, GSTM4, GTF3A, GUCA1A, GULP1, GXYLT2, H1-0, H1-6, H2AC14, H2AC21, H2AJ, H2BC18, H2BC3, H3C1, H3C11, H3C3, H3C6, H4C13, H4C16, H4C3, HACD2, HAGHL, HAND2, HAPLN1, HAPLN4, HBQ1, HCN1, HCN2, HCST, HEATR5A, HECW2, HEG1, HELZ2, HES6, HEY1, HGF, HGSNAT, HHEX, HIC1, HIP1R, HIVEP2, HIVEP3, HLA-DRB5, HLA-E, HLF, HLX, HMGB2, HMOX1, HOMER1, HOXA5, HOXA6, HOXC13, HOXC5, HOXD10, HOXD11, HOXD13, HPCAL4, HPS3, HR, HRK, HS3ST3A1, HS6ST3, HSD17B3, HSD17B8, HSPA1A, HSPA2, HSPB1, HSPB7, HSPB8, HTATIP2, HTR1E, HTR3A, HTRA1, HUNK, HYAL1, HYCC1, HYKK, HYLS1, ICAM4, ID1, ID3, IER5L, IFI16, IFI27L1, IFI27L2, IFI30, IFI35, IFT70A, IFT74, IGDCC4, IGFBP4, IGFBP7, IGFBPL1, IGLON5, IGSF1, IGSF9, IGSF9B, IKBKE, IL10RA, IL11RA, IL13RA2, IL17RA, IL17RC, IL17RD, IL2RB, IL6R, IL7, IMPA2, IMPDH1, INHBA, INKA1, INKA2, INPP4A, INSM1, IPMK, IQGAP1, IQSEC2, IQSEC3, IRAG1, IRF6, IRX6, ISG15, ISOC1, ISYNA1, ITFG2, ITGA11, ITGA3, ITGA6, ITGA9, ITGAV, ITGB3, ITGB8, ITPKB, ITPR1, ITPR2, ITPR3, ITPRIPL2, JADE2, JAG2, JAK2, JAKMIP3, JUP, KANK2, KANK4, KATNAL1, KATNAL2, KATNB1, KBTBD11, KCNAB1, KCNAB2, KCNC4, KCND1, KCND3, KCNF1, KCNG1, KCNG3, KCNJ14, KCNJ5, KCNK1, KCNK10, KCNK12, KCNK3, KCNMA1, KCNN4, KCNQ4, KCNQ5, KCNT1, KCNV2, KCTD12, KGD4, KHDRBS3, KHK, KIAA0040, KIAA0513, KIAA0825, KIF21A, KIF24, KIF27, KIFAP3, KIRREL1, KIZ, KLF11, KLHDC8A, KLHL24, KLHL35, KLHL4, KLHL5, KLK4, KLRG1, KRABD5, KRAS, KRT18, KRT19, KRT32, L3MBTL3, L3MBTL4, LACC1, LAG3, LAMA3, LAMA5, LAMC3, LAPTM4A, LARGE1, LAYN, LBH, LCN1, LCN6, LCN9, LCP1, LDAF1, LDB2, LDB3, LDHAL6A, LGALS3, LGR4, LGR5, LGR6, LHFPL5, LHX9, LIFR, LIMD2, LIMS2, LIN7A, LINGO1, LINGO2, LINGO4, LINS1, LIPA, LITAF, LIX1, LLGL2, LMBRD2, LMCD1, LMNA, LMNB2, LMNTD1, LMO1, LMO2, LMO3, LMO4, LNP1, LNPK, LONRF2, LOX, LOXL1, LOXL2, LOXL3, LPAR3, LPIN1, LPIN3, LPP, LRIG1, LRP12, LRP4, LRP6, LRRC4C, LRRC7, LRRC71, LRRFIP1, LRRIQ1, LRRTM1, LRRTM2, LTBP1, LTBR, LTK, LUM, LYAR, LYN, LYSMD2, LYST, LZTS3, MACF1, MACROH2A2, MAFF, MAFK, MAGEA2, MAGEA2B, MAGED1, MAGED4, MAGED4B, MAGI1, MAGOHB, MAMDC4, MAN2A1, MAN2A2, MAN2B2, MAOA, MAP1B, MAP1LC3A, MAP2K6, MAP3K5, MAP3K6, MAP3K9, MAP4K1, MAP6, MAPK10, MAPKAP1, MAPKAPK2, MAPT, MARCHF11, MARCHF2, MARCHF4, MATN2, MB21D2, MBNL3, MBOAT4, MCAM, MCF2L2, MCHR1, MCTP1, MCUB, MDFI, MDGA1, MDH1B, MDK, MECOM, MED12L, MEF2A, MEGF11, MEGF6, MEIS2, MELTF, MERTK, MEST, METRN, METRNL, MFAP2, MFAP4, MFSD6, MGARP, MGAT3, MGAT4B, MGLL, MGST2, MICAL2, MICB, MID1, MIMS2, MINAR1, MINDY2, MIPOL1, MITF, MKRN3, MLKL, MLLT3, MLPH, MMD, MMP14, MMP15, MMP2, MMP28, MMRN2, MNS1, MNX1, MOCS1, MORC4, MOXD1, MPDZ, MPHOSPH6, MPP1, MPPE1, MPV17L, MR1, MRAP2, MRC2, MRGPRE, MRPS30, MSI1, MSX1, MT1X, MT2A, MTHFS, MTIF3, MTM1, MTMR12, MTMR7, MTMR8, MUC4, MVD, MYB, MYCL, MYO18A, MYO18B, MYO3B, MYO6, MYOM2, MYORG, MYRF, MYRIP, MZF1, NAALAD2, NABP1, NADK2, NAP1L3, NAV1, NAV2, NBL1, NCAM2, NCAPD2, NCEH1, NCOA7, NCR3LG1, NCS1, NDN, NDP, NDRG4, NECTIN2, NECTIN3, NEDD9, NEFH, NEIL3, NELL1, NEO1, NEURL1, NEURL1B, NFATC1, NFATC4, NFIA, NFIX, NGFR, NHERF2, NHSL2, NICOL1, NID1, NID2, NINL, NKAIN4, NKX2-5, NKX6-1, NLN, NLRC5, NMB, NMI, NMU, NNAT, NNT, NOP2, NOS1AP, NOTCH1, NOVA1, NPAS4, NPC2, NPFF, NPPA, NPR1, NPTX2, NPTXR, NPY2R, NQO2, NR2F1, NRARP, NRBP2, NRCAM, NRG1, NRGN, NRN1, NRP1, NRP2, NSG1, NT5C1A, NT5E, NTRK1, NUAK1, NUAK2, NUDT7, NUPR1, NXN, NXPH1, NXPH4, OAF, OBSCN, ODF2, ODF2L, OGFRL1, OLFM3, OLFML2B, OPCML, OPLAH, OPRL1, OPTN, OSBPL3, OSBPL6, OSTF1, OTOF, OTUD1, OTULINL, OXGR1, PABPC4L, PACRGL, PACS1, PAEP, PAG1, PAK1, PAK3, PALD1, PARP12, PARP14, PARP8, PARP9, PARVA, PARVB, PATJ, PBX1, PCDH1, PCDH10, PCDH18, PCDH20, PCDH9, PCDHA1, PCDHAC2, PCDHB10, PCDHB11, PCDHB12, PCDHB13, PCDHB14, PCDHB15, PCDHB8, PCDHGA1, PCDHGA2, PCDHGA3, PCDHGC3, PCDHGC4, PCGF5, PCOLCE, PCSK6, PCYOX1, PCYT1B, PDE10A, PDE11A, PDE4A, PDE4C, PDE4D, PDE6B, PDE7B, PDGFA, PDGFD, PDGFRA, PDGFRB, PDLIM1, PDLIM4, PDP1, PDZD2, PDZD4, PDZK1IP1, PDZRN3, PEG10, PEG3, PELI2, PER3, PEX11B, PEX5L, PEX6, PGAM2, PGAP3, PGGHG, PGLS, PHC1, PHF7, PHLDA1, PHLDA3, PHYH, PI15, PIANP, PIK3AP1, PIK3CB, PIK3IP1, PIK3R2, PIP4K2A, PIPOX, PIRT, PITPNM1, PITPNM2, PKD1L1, PKHD1, PKP2, PLA2G4C, PLA2G4D, PLAC1, PLAU, PLBD1, PLCD4, PLCL1, PLCL2, PLCXD2, PLCXD3, PLEKHG4, PLEKHH1, PLIN3, PLK2, PLK3, PLP2, PLPP3, PLPP4, PLPPR3, PLPPR4, PLPPR5, PLS3, PLSCR1, PLXDC2, PMP22, PNCK, PNMA2, PNMT, PODXL, POF1B, POGLUT3, POP1, POPDC3, POU3F3, POU4F1, PPARD, PPFIBP1, PPFIBP2, PPL, PPM1E, PPP2R2B, PPP2R2C, PRAME, PRDM8, PRICKLE1, PRICKLE2, PRKAG2, PRKCA, PRKCH, PRLHR, PRNP, PROCR, PRODH, PROKR1, PROX1, PRPF3, PRPH, PRR16, PRR4, PRR5, PRRT4, PRSS12, PRSS8, PRTG, PRUNE2, PRXL2C, PSMB8, PTCHD1, PTGER2, PTGER3, PTGS1, PTK2, PTMS, PTN, PTPN18, PTPN20, PTPN21, PTPRE, PTPRJ, PTPRK, PTPRM, PTPRO, PTPRR, PTPRU, PTRHD1, PUM3, PURG, PXDN, PYDC2, PYGM, PYGO1, PYY, QPCT, RAB27B, RAB31, RAB33A, RAB37, RAB39B, RAB3C, RAB3D, RAB40A, RAB6B, RAD17, RAD51AP1, RAD52, RAI14, RALGDS, RAMP2, RAP2A, RAPGEF2, RAPGEF3, RAPGEF4, RAPGEF5, RASAL2, RASD2, RASL11A, RASSF3, RASSF4, RAVER2, RBM38, RBP1, RBPMS, RD3, RDH16, RDM1, REC8, REEP1, REEP2, REEP4, REEP5, REEP6, RELB, RELN, RELT, RERG, REST, RETREG1, RFLNA, RFTN1, RGMB, RGS10, RGS16, RGS20, RGS9, RHBDL3, RHOF, RIBC2, RIC1, RIDA, RILPL2, RIMS1, RIMS4, RINL, RIPOR2, RIPOR3, RNASEL, RNASET2, RNF103, RNF112, RNF122, RNF144A, RNF150, RNF175, RNF217, RNFT1, ROBO3, ROR1, RPGRIP1L, RPH3AL, RPL22L1, RPP25L, RPP40, RPS6KA6, RSAD2, RTL1, RYR2, RYR3, S100A10, S100A11, S100A16, S100A3, S100A6, S1PR1, S1PR2, S1PR3, SACK1A, SACK1D, SAMD11, SAMD14, SAMD15, SAMSN1, SAPCD2, SATB1, SATB2, SBK1, SCARA3, SCARF2, SCG5, SCGN, SCML4, SCN1A, SCN2A, SCN3A, SCN3B, SCN4B, SCN9A, SCUBE1, SDC2, SDC3, SDK1, SDK2, SEC16A, SEC24D, SECISBP2, SELENBP1, SEMA3D, SEMA3E, SEMA4F, SEMA5B, SEMA6C, SEMA7A, SERINC5, SERP2, SERPINE2, SERPINF1, SERTAD2, SESN3, SESTD1, SEZ6L, SFMBT1, SFRP1, SFRP5, SGTB, SH2D3C, SH3BGR, SH3BGRL2, SH3BGRL3, SH3GLB1, SH3PXD2B, SH3RF3, SHB, SHD, SHISA3, SHISA5, SHLD1, SHOX2, SHROOM2, SHROOM3, SHROOM4, SIAE, SIDT2, SINHCAF, SIPA1, SIPA1L2, SIX4, SLC16A14, SLC16A9, SLC17A5, SLC18A1, SLC18A3, SLC1A3, SLC1A4, SLC22A4, SLC25A1, SLC25A12, SLC25A24, SLC25A29, SLC25A42, SLC25A43, SLC27A3, SLC27A6, SLC29A4, SLC2A13, SLC30A3, SLC32A1, SLC35C1, SLC35D2, SLC39A8, SLC40A1, SLC43A1, SLC44A1, SLC45A3, SLC4A2, SLC6A15, SLC6A17, SLC6A2, SLC6A3, SLC7A11, SLC7A14, SLC7A4, SLC8A1, SLC9A5, SLCO2A1, SLCO4A1, SLF1, SLIT1, SLIT2, SLITRK1, SLITRK5, SLITRK6, SMAD9, SMC5, SMIM18, SMO, SMPD1, SMPD3, SMTN, SMTNL2, SMYD3, SNAI1, SNCA, SNCG, SNN, SNRNP25, SNX21, SOCS3, SOHLH1, SORBS1, SORBS3, SORCS1, SORL1, SOSTDC1, SOWAHC, SOX11, SOX5, SPAG4, SPARC, SPARCL1, SPART, SPATA18, SPATA46, SPATS2L, SPECC1L, SPOCK1, SPOCK2, SPOCK3, SPRY1, SPRYD7, SPSB2, SPTBN5, SRC, SRD5A1, SRGAP2, SRPK3, SRPX, SRSF12, SSPN, SSTR2, SSTR5, SSUH2, ST18, ST3GAL5, ST3GAL6, ST6GAL1, ST6GALNAC5, ST8SIA2, ST8SIA4, STAC, STARD4, STARD9, STAT6, STEAP3, STK38L, STMN2, STMN4, STOML1, STON1, STPG1, STRAP, STXBP1, SUGT1, SULT1A4, SUMF2, SURF2, SUSD6, SVIL, SVIP, SYDE1, SYN2, SYNDIG1, SYNE3, SYNGR1, SYNGR4, SYNM, SYT13, SYT16, SYT2, SYT4, SYT5, SYT7, TAF9, TAGLN, TAGLN3, TAL1, TAL2, TANC1, TANC2, TAP1, TAPBPL, TAS2R13, TAS2R19, TAS2R20, TAS2R30, TAS2R31, TBC1D32, TBC1D4, TBX2, TBX20, TCEAL1, TCF7L1, TCF7L2, TCP11L1, TCP11L2, TEAD2, TEAD3, TEAD4, TEK, TENM2, TEP1, TESC, TEX15, TEX22, TEX9, TF, TFG, TGFB1, TGFB3, TGIF2, TGM2, TH, THBS4, THEM6, THNSL2, TIFA, TIGD4, TIMP1, TLE1, TLL2, TLR4, TM4SF1, TM4SF4, TMBIM1, TMC6, TMCO4, TMEFF1, TMEFF2, TMEM100, TMEM117, TMEM119, TMEM132E, TMEM150C, TMEM169, TMEM170A, TMEM176B, TMEM18, TMEM182, TMEM185B, TMEM205, TMEM219, TMEM220, TMEM229A, TMEM231, TMEM240, TMEM255A, TMEM273, TMEM35B, TMEM38A, TMEM38B, TMEM51, TMEM63C, TMEM65, TMEM9B, TMIGD2, TMOD2, TMSB15A, TNC, TNF, TNFAIP3, TNFRSF1A, TNFRSF1B, TNFRSF4, TNFRSF9, TNFSF12, TNFSF13, TNFSF4, TNIK, TNRC18, TNS3, TOPORS, TOR2A, TOX, TOX3, TP53AIP1, TP53I13, TP53TG3B, TPBGL, TPI1, TPM2, TPP1, TPPP3, TPST1, TPST2, TRAM2, TRIB2, TRIB3, TRIM16, TRIM21, TRIM28, TRIM29, TRIM36, TRIM47, TRIM5, TRIM54, TRIM59, TRIM61, TRIM67, TRMT2B, TRPA1, TRPM2, TRPM3, TRPM6, TRPM8, TSHZ3, TSPAN11, TSPAN15, TSPAN33, TSPAN4, TSPAN5, TSPAN7, TSPAN9, TSPO, TSPOAP1, TTBK1, TTC39A, TTC39C, TUBA1C, TUBA4A, TUBB3, TULP3, TUSC1, TVP23A, TWIST1, TYRO3, UBE2C, UBE2E2, UBE2QL1, UCK1, ULBP2, ULK2, UNC13D, UNC5B, UPP1, USP18, USP25, VAMP2, VAMP5, VANGL1, VANGL2, VASH2, VCAN, VEGFD, VGF, VILL, VIM, VLDLR, VPS36, VPS37D, VSIG2, VSTM2A, VSTM2L, VSTM4, VSTM5, VSX1, VTCN1, VWDE, WASF3, WLS, WNK2, WNT11, WNT5B, WWC1, WWC2, WWOX, XK, XKR5, XYLT1, YOD1, ZBED3, ZBTB7C, ZBTB8A, ZC3H18, ZCCHC2, ZCCHC24, ZDBF2, ZDHHC2, ZDHHC22, ZFP2, ZFP28, ZFPM1, ZIC1, ZIK1, ZMAT3, ZMAT4, ZNF135, ZNF177, ZNF208, ZNF239, ZNF256, ZNF257, ZNF266, ZNF28, ZNF30, ZNF329, ZNF334, ZNF350, ZNF384, ZNF385A, ZNF415, ZNF418, ZNF426, ZNF429, ZNF442, ZNF454, ZNF470, ZNF492, ZNF493, ZNF503, ZNF518B, ZNF528, ZNF536, ZNF540, ZNF549, ZNF554, ZNF556, ZNF558, ZNF560, ZNF563, ZNF568, ZNF578, ZNF582, ZNF599, ZNF600, ZNF608, ZNF610, ZNF611, ZNF614, ZNF626, ZNF665, ZNF671, ZNF676, ZNF699, ZNF703, ZNF716, ZNF726, ZNF727, ZNF728, ZNF729, ZNF732, ZNF763, ZNF772, ZNF773, ZNF783, ZNF79, ZNF793, ZNF799, ZNF804A, ZNF808, ZNF813, ZNF83, ZNF846, ZNF880, ZNF891, ZNF99, ZNG1F, ZSCAN18, ZSCAN31, ZSWIM6, ZYX
Column: 42003_2021_2958_MOESM3_ESM.xlsx-DE_in_Tumors-Gene_name
Caption: Transcriptomic analyses of SK-N-Be2c-Control and –sgTWIST**1**  Supplementary Data 1

Paper: PMC8755726 (part 3 of 5)
